Paper: PMC4293015
Gene lists read by software from the paper's tables and supplementary files (Rummagene). Names were converted to human gene symbols, whatever the organism studied; row order is not kept.

Column: v1.xml-TABLE_2-Representative_genes_altered
Genes (9): SLC1A2, ZNF25, DEPDC5, IQCF1, RXRA, FHIT, RORA, NCOR2, MGAM
